Paper: PMC13581506
Source: Rummagene, which extracts columns of genes from supplementary tables. Genes are given as human symbols even where the study used another organism, and not in the table's order.

Column: Table1.docx-0-Gene
Genes (50): ADAMTS10, ADAMTS2, B3GALT6, B4GALT7, BGN, COL1A1, COL1A2, COL3A1, COL5A1, COL5A2, DCHS1, DCN, DZIP1, EFEMP1, EFEMP2, ELN, FBLN5, FBN1, FBN2, FLNA, HSPG2, HTRA1, ITGA7, ITGB1, LMCD1, LOX, LOXL1, LOXL2, LRP1, LUM, MFAP2, MFAP5, MYH11, MYLK, NOTCH1, PLOD1, PRDM5, PRKG1, SLC2A10, SMAD2, SMAD3, SMAD4, SPARC, TGFB2, TGFB3, TGFBR1, TGFBR2, TNS1, TNXB, VCL
